Paper: PMC7390454 (part 2 of 2)
Source: Rummagene, which extracts columns of genes from supplementary tables. Genes are given as human symbols even where the study used another organism, and not in the table's order.

Column: pgen.1008903.s025.xlsx-S14_Table-Somatically_Mutated_Genes
Caption: **S14 Table**  List of somatically mutated genes.This table shows the 218 somatically mutated cancer genes identified in [55].(XLSX)  Click here for additional data file
Genes (218): TSC1, SMARCA4, NPM1, ERBB2, CD70, SMAD2, QKI, POU2F2, BRAF, BCLAF1, EZH2, CARD11, FLT3, MBD1, TP53, NTN4, SMC3, SELP, CTNNB1, TAP1, ALK, ACO1, SMAD4, RASA1, IL7R, ARHGAP35, MYD88, IDH2, KMT2D, ITPKB, GPS2, TCF7L2, PPM1D, BCOR, RHEB, INTS12, EZR, ZNF180, KIT, ASXL1, SMARCB1, TNFRSF14, CAP2, MAP3K1, CD1D, APC, RBM10, GATA3, CDKN1B, CUX1, RXRA, CASP8, KDM6A, CDC27, DNMT3A, VHL, CEP76, IPO7, RUNX1, ZNF471, NFE2L2, DNER, PLCG2, TNF, ACVR1B, ANK3, EZH1, MYOCD, H1-4, MED12, FGFBP1, U2AF1, KMT2C, CHD8, INPPL1, MTOR, ZNF483, STAG2, CDK4, XIRP2, CEBPA, SEPTIN12, PCBP1, SF3B1, TIMM17A, FOXA1, BRCA1, STK11, ASXL2, FBXW7, MXRA5, NSD1, GNA13, CDKN2A, RHOA, MAP2K1, PBRM1, EPHA2, WT1, ELOC, DIAPH1, BABAM2, MET, POLE, FGFR1, RPS15, OR4A16, EP300, HLA-A, TENT4B, XPO1, CDKN1A, IRF4, IRF6, MGA, RPL5, SLC1A3, PPP6C, PTPN11, NF1, ERBB3, CREBBP, ATP5F1B, SRSF2, MAP2K4, RAD21, ACVR2B, GUSB, PIK3CA, KEL, MYCN, CHD4, AXIN2, ITGB7, NOTCH1, H4C5, SPOP, WASF3, TRIM23, HLA-B, FGFR2, TGFBR2, SPEN, DDX5, AJUBA, HSP90AB1, RIT1, CCDC6, ING1, STX2, NUP210L, FAT1, SLC4A4, SOS1, SGK1, CTCF, DDX3X, B2M, KEAP1, CDH1, NCOR1, CUL4B, PDSS2, MPO, PIK3R1, SOX17, H3C2, KDM5C, IDH1, ATM, TXNDC8, ZNF620, ARID5B, LCTL, RPS2, BHMT2, DIS3, CCND1, HRAS, EIF2S2, GOT1, SLC26A3, AKT1, KMT2A, AZGP1, ERCC2, TRAF3, TPX2, RAC1, GNPTAB, RAB40A, RB1, PTEN, FGFR3, ARID1A, TBL1XR1, PPP2R1A, TP53BP1, SETD2, SMC1A, EGFR, ARID2, ZNF750, PRDM1, CNKSR1, COL5A1, KRAS, NRAS, SETDB1, CD79B, COL5A3, CDK12, MED23, CBFB, OR52N1, GNB1, BAP1, MYB

Column: pgen.1008903.s024.xlsx-S13_Table-Therapeutic_Targets_Database_cancer_drug_targets
Caption: **S13 Table**  List of 207 Cancer Drug Targets from the Therapeutic Targets Database, that are also present within our network.(XLSX)  Click here for additional data file
Genes (207): ATIC, IL10, LOXL2, AR, POLD1, TNFSF11, SSTR3, ATP1A3, ERBB2, KLRC1, CEACAM5, ICAM1, CARM1, CGB8, SLC6A4, IFNB1, FNTA, TP53, PARP1, PKN3, JAK2, SOD1, GNRH1, MDM2, VWF, ERBB3, GSTP1, POLD4, TLR9, POLE2, CRBN, CHRM1, IDH2, MARCKS, CCKBR, ITGB1, NTRK1, ALOX5, PIK3CB, RHO, KIF11, FAS, CSF3, MAPKAPK2, S1PR3, ARG1, SLC6A2, IDH3B, POLQ, CA2, POLG2, CTLA4, ATP1B3, LEPR, SOAT2, TRPV6, IL23R, PTPN11, BCL2, PTGES, VEGFA, TPBG, GAST, CENPE, NOTCH1, TGFB2, PTK2, IL17A, PDPK1, IL1A, KDM1A, PDK1, MUC16, CYP19A1, MUC1, CXCL8, PIM2, MAPK9, HSP90AA1, ATP1B2, MAGEA4, PFKFB3, MME, CD4, CHEK2, POLN, KCNH2, PDGFA, DRD4, MADCAM1, CDC25C, PTPN1, CD38, CDC25A, INHBB, ATP1A2, TNFRSF12A, CXCR1, BDKRB2, HNMT, POLG, FGF2, INHBA, INHBC, CCKAR, PRKCA, INHBE, CD8A, HDAC8, SIRT1, VEGFB, VCP, WT1, IL18, HTR2A, FGF7, ABCB1, IL2RB, FLT4, ANGPT2, FYN, ACKR3, GPC3, TK1, TF, SOAT1, CD3G, DDX5, THBS1, CGB3, LGR5, TNFRSF18, ILK, AKR1B1, APEX1, MST1R, S1PR1, NOS2, FUT3, GCLM, PLAU, ADAM10, IDH3G, BTK, SRD5A3, CCR5, PIN1, SPTBN1, GNRHR, DRD3, CCND1, EPHA3, MCL1, TUBB2A, KRAS, ACAT1, CD40LG, SRD5A1, SERPINE1, BIRC5, CSF1R, CCNE1, TOP1, PLA2G2A, EZH2, HDAC3, EDNRA, PGR, TOP2A, LCK, CASP8, SELP, PDE5A, PTGER1, HDAC6, FNTB, SPHK2, TNF, PRSS1, ATP1B1, SSTR1, XIAP, CCR4, EPAS1, NR3C1, PTGER4, STAT3, RORC, IL4R, HSPB1, CDH2, CD8B, POLB, PRLR, MAPK3, IDH1, ARG2, NRP1, NUCLEOLIN, RAF1, HRAS, KISS1, ATP1A1, IDH3A, ROCK2, FASN, DHFR

Column: pgen.1008903.s023.xlsx-S12_Table-Oncokb
Caption: **S12 Table**  List of 52 Oncokb Cancer drug targets that are also within our network.(XLSX)  Click here for additional data file
Genes (52): IDH1, KDM6A, BRCA1, CDK12, FGFR3, BRCA2, ATM, MTOR, MAP2K1, RET, NRAS, ZRSR2, KIT, ESR1, ABL1, SF3B1, PTCH1, FGFR2, KRAS, NTRK1, HRAS, CDKN2A, RAF1, TSC2, EZH2, FGFR1, CDK4, ALK, TSC1, SMARCB1, PIK3CA, PDGFRB, PDGFRA, ERBB2, PTEN, IDH2, MET, ARAF, NTRK3, FLT3, ERCC2, NF1, BRAF, EGFR, SRSF2, U2AF1, PDGFB, MDM2, AKT1, NTRK2, MAP2K2, JAK2

Column: pgen.1008903.s016.xlsx-S5_Table-GWAS_Hit
Caption: **S5 Table**  Rank fractions calculated from GWAS p-values.Rank fractions calculated from GWAS p-values for GWAS hits and PPI-GWAS from 119 GWAS studies that contain at least 1 PPI-GWAS. This table contains the rank, study accession, GWAS p-value, disease trait, GWAS hit, SNP, whether the GWAS hits is PPI-GWAS or not, the number of GWAS hits in each study and the rank fraction.(XLSX)  Click here for additional data file
Genes (1736): FBXO32, RYR1, MTMR3, LARP1, PBX4, FBXO11, NDUFAF6, DCN, RRP12, HIF3A, H1-1, OR4C5, FCGR2B, KCNH2, KCNE4, CLIC5, BAZ2A, DAPK2, EIF4E3, TRPM7, BABAM2, LRRC47, RHOU, LEP, ATG101, OR4C13, BNIP3L, CENPW, PARL, WLS, KDM4B, PLA2G6, BCL3, ANGPT2, BRSK1, LEF1, SPI1, NDFIP1, ALDH5A1, OR4S2, SIK2, HSP90AB1, IL2RA, CAPZA1, FOSL1, TAP2, IFITM1, EWSR1, BCAR1, SHBG, COL6A1, KANSL3, JARID2, EXOC6, TTC28, TOMM7, BMF, HK1, PIK3R3, MET, TNFRSF13B, MTHFD2L, ZKSCAN8, ACAP1, NFKBIE, PDCD5, TNFSF18, ASH2L, POLR1H, CSNK1G2, TGFBR2, POLR2H, MEF2D, HNF1A, FGFR2, GLS, GADD45G, NAIF1, GNAS, BCL11A, CSF1, DPF2, DNTTIP1, ITPKA, TGM3, PPP1R1B, DDX56, BBC3, PVR, LIN28B, PCSK9, NUP93, NT5C3A, SMG5, RGMB, RAB5C, TOMM20, ANK1, YIF1B, LSM8, RUNX2, ATP6V1G3, PSMB5, ABCC4, DCAF5, RUNX1, INSR, FCGRT, MAF, TOM1, CTCF, GAA, PRTN3, TTN, FNIP1, RPH3A, CSF1R, TXNL4B, SP7, CDC7, SKAP2, LDLRAP1, SMARCA4, ITGA1, CTDSPL2, WNT9B, ALCAM, UBE3B, TRMT10C, BET1L, SKI, IL4, UBE2D1, CDK12, SPTB, IRF5, CYP26C1, IL21, ANAPC1, RPS6KA1, TUFM, TRIM48, MLXIPL, TADA2B, DNM3, RPTN, DOK7, GSPT1, BAK1, HSD17B6, TRIM10, MAFB, SH3PXD2A, NPLOC4, CD300LF, PIM1, DYRK2, CD163, BRCA2, H1-0, SORBS1, GCC2, SLAMF1, H2BC17, ACVR1B, JADE2, RASSF3, NEK2, CD2AP, CTDSP1, COG6, WNT11, SOST, SMG9, RORC, KLF4, APBB1IP, DNALI1, PIGV, RAB29, SLC7A8, RAB3GAP1, SCN5A, MAP3K8, MTPN, MADD, OR11L1, COL4A3, ZNF101, TOMM40, TNFAIP1, SCT, MLH3, PTEN, RORA, DDX17, TK1, BIN1, AKAP10, JDP2, IGF2BP2, NKX3-1, ZNF443, ZNF490, TLK1, PRIM1, FABP6, WNT7B, INO80, BCL2A1, LAPTM5, TFAP2B, CLASRP, ALOX5, NME7, CCL24, IL5RA, GP1BB, ZNF729, IL27, FBN2, UQCC1, SPRY4, OR10Z1, CRK, RPS6KB1, OR4C46, CHD7, SAV1, PNPLA3, ATAD5, SCN3B, SP110, F11, SNRPC, ERGIC3, TMPRSS6, ZMIZ2, LYN, KANSL1, EBF1, GFRA3, SYF2, TNFRSF11A, F7, SUGP1, FGB, B3GALT4, MYLK2, ADCY7, ABCB11, FAS, PROK2, BACH2, RIPK2, RAB3C, COL6A3, PABPC4, SESN3, PLCB1, CD200R1, DSTYK, NDUFAF1, CAV1, PRPF3, RASGRP3, NOD2, HIP1, VAMP3, CRKL, IKZF1, SMARCE1, FASLG, PLAUR, WDR36, NFASC, SIK1, ACTL9, ADAMTS10, REST, EPO, HSPA8, PTTG1IP, LILRA5, LGR6, TRPS1, PTGER4, CD9, ATG16L1, GCDH, HELQ, XRCC2, ASAP1, TRIM33, ETV7, TOP1, RBPMS, MYOF, LRPAP1, CMKLR1, CXCL2, ATP8B4, PPP5C, FUT6, RNF43, DENND1B, MSH5, GCK, PRKCB, FGG, CAPZA2, TNFRSF14, USP49, SOX13, NPAS3, CYP1A1, MRPS21, TBX21, CSNK1G3, ARHGEF12, TBC1D14, HLA-DRB5, PHC1, UNC119B, RASIP1, UBAC2, MYL4, IQGAP3, RBFOX1, ADH1B, CLIC1, KLF5, MACF1, HABP4, EMC8, PTTG1, DAW1, INHBE, NEDD4, CRTC3, NELFCD, HSD17B13, PIK3CD, GP5, AOC1, CBL, ADRB2, THRB, PICALM, NRIP1, TASOR, NR1H3, UBR2, ACVR2A, PRDM1, OR4A47, EPC1, PRC1, INPP5D, DMC1, RAD52, TRRAP, RTF1, SMAD3, MECP2, MOV10L1, TBC1D4, ITGA4, DRG1, DCAF12, IQCB1, CLDN3, NPHP3, CCR6, SETD1A, CHTF18, EXTL2, BLK, ACTN1, CCRL2, RSRP1, ADAD1, AUH, TFRC, BEND3, CD200R1L, USP24, DNAJC4, H6PD, THADA, S1PR3, CYP2A6, STAT2, CIITA, CRBN, NAB1, TPM4, SYNJ2, DNMT3B, FOLH1, EXOC3L4, GGT5, AK5, CFH, TNFSF8, ARHGEF3, PRKD3, PIGQ, WIPI2, MYC, CTSZ, WASL, AP5B1, BRD1, VEGFA, BABAM1, FANCI, CEBPA, RASGRP1, HLA-DQB1, COL24A1, LY75, MCM8, STAT5B, GALNT2, BCL2, DDB2, FBN1, CDH24, LRCH1, CHD1, AMPD3, RPS6KA2, FN1, POLG, CDA, MAPK3, CAV2, MORF4L1, ALDOB, CIART, MAU2, LMO4, ENSA, C3AR1, IQGAP2, DNAH11, SIRPA, GLB1, RANBP10, ADCY3, CEP164, STON2, POLK, NCR3, ARID1A, PROCR, SHANK3, TNFRSF1A, H1-2, PRDX5, UBE2H, SKP1, GALC, VARS1, NUP160, PLN, RPS11, ATM, GRB14, NOSTRIN, HDAC7, S100A9, MRPL22, IL33R, CCDC88C, IRF7, ACADS, NAA25, ARAP1, PACSIN2, ATG16L2, REL, MECOM, HCK, KLRC1, COQ2, SOCS1, IL2, STAR, POT1, HHEX, ANKRD1, INS, BMP2K, FNBP1L, ATG5, LPAR1, RSPO3, SF3B5, RCOR1, PRPS1L1, CXCR2, WDR43, ARK2C, ACKR1, ATXN2L, GNG2, IL12B, P4HA2, NR1H4, USP7, MAML1, TNC, CCND1, CCL7, CAMK4, SRSF3, NCF4, ENO1, TCF7L2, RBL1, PPP1R16A, SSTR2, SOS2, IL23A, THPO, ST3GAL4, SHARPIN, CABLES1, GP6, MAP2K2, INPP4B, MAPK1, ZYG11A, LMF1, H4C3, RPS3A, TPX2, OR4C15, SEL1L, NTN5, SH2B3, SCD5, SERPINE2, F5, GAK, MYO1D, AKAP6, SV2C, ZFP90, ITSN2, OR4P4, HMGCR, KAT2B, WNK1, BCL2L1, LRRC32, LMX1B, AK3, DGAT2, KLF3, MVK, YKT6, SERPINA3, TP53, ETS2, CMIP, CSF3R, MAPK4, DAB2, WNT2, RNASEH2C, RGS1, BRAP, SLC8A1, PEX12, DLG4, CFB, HDAC5, DDX39B, MOGAT2, ALDH3A1, FBXO45, SNX9, RBM5, MYB, NFATC1, SEMA3C, MSLN, ARHGAP21, MRPS31, WDR5, ELOVL7, PLEK, LRIG1, LMO7, NPEPPS, MLPH, IRAG1, LMO2, ELL, KAT7, DIAPH1, ABHD6, BAZ1B, PLS1, DLX1, DPF3, HBG2, HECTD4, CGA, SIRPB1, KDELR2, GRIP1, GYPA, BAG6, CLEC4M, EFCAB13, OR2W3, IL31RA, ID2, ZNF335, HBA2, TBC1D5, ABAT, GTF3C2, PLPP3, DLX2, TNFSF14, ZNF678, ZFP36L1, PTCH1, NFIL3, MAPK8IP3, GSK3B, HDLBP, CC2D2A, TRNT1, UBTF, IRGM, ZNF184, ITGB8, ULK2, TXK, SPHK2, CD33, DIDO1, PLD1, MYO9B, FKBP9, STAT6, CDH23, ACTRT3, CXXC1, FST, DHRS9, TNFRSF18, VLDLR, TPM3, NHEJ1, HLA-DPA1, CD200, PFAS, ARHGAP1, TMEM17, TADA2A, THEMIS, AFAP1, PCBP2, CABP4, FIGNL1, ANTXR1, PLTP, HLA-DQA1, VDR, POP7, SLC2A4RG, RIN3, APOC3, KCTD10, CTDP1, ASGR1, ARPC2, SPRED1, SMAD7, CITED2, TUBA3C, GP1BA, CD164, ZNF324B, UBC, CDIPT, S100A12, HERPUD1, RBBP5, ITGA2B, FGF2, NOLC1, KNTC1, ESR1, GAS6, PTPN22, DNAJB4, ABCC5, SLC40A1, PLEC, EHD3, HPR, CETP, TUBA1C, MYH9, PTPRC, PLCL1, NR0B2, NKD2, TRERF1, MIDEAS, ANGPTL4, ZNF140, B3GNT2, CUBN, TAF11, ACTA2, CCR5, IL33, RTEL1, EHD4, WDR20, NDOR1, COPS2, LOX, COX5A, MCL1, RAD50, HAUS1, CHAF1A, HLA-DOA, SSBP3, SIPA1, GATA3, LIG3, CASP10, P2RY2, CSPG4, PURB, PPP1R10, SLC12A2, BAMBI, BPTF, NRF1, MCPH1, CNR2, RFC1, FCGR2A, SORT1, LIPG, CD80, SPCS3, UMPS, CDC25B, TESK2, BYSL, CXCL6, MC4R, IL12A, STXBP4, CYP26A1, TAOK1, BCL10, SPAG17, TESC, SYNE2, NFE2L3, RAB11A, FBXL19, IFNG, ZNF311, RCL1, NDUFA13, OR2B2, ACTR1A, CSNK1D, SH2D1B, SLC2A1, CD69, PHF19, F2, ATXN2, DCLRE1B, HBZ, SPTLC3, TIRAP, PIK3R1, ZNHIT3, HOOK2, SNAPC4, DYNC2I1, RNF44, RAC1, RELB, KIF3B, NCOA2, RPN1, KCNN4, RPP14, GAD1, GAB2, KITLG, PDZK1IP1, CYP7A1, FGA, TSPO, RIGI, PMPCA, FYN, MYBPC2, REV3L, MEF2C, FER, SERBP1, C1S, KDM6B, ATP13A1, ZNF786, VEGFC, PARK7, TUBD1, MSX1, FCHO2, HLA-B, CRAT, LIPA, CREBBP, BATF, GRK5, STRN4, NCK2, NCF2, TNFRSF8, ALDH6A1, PPP2R3A, CNTF, PCGF3, THBS4, KLF1, TYR, SKP2, ZNF274, PPP4R1, PRORP, RSPO2, CLDN4, CECR2, CHEK2, OR5J2, KBTBD8, PTPRJ, TRIM31, XRN2, LUM, TERT, PPARA, DRAP1, TNFSF15, FUT2, TLE3, EXOC2, NUP210L, FRK, IRF2BP2, MLLT10, PPP1R3B, KLF10, LRP4, TFDP2, DNMT3A, MTRFR, MAP3K11, TNRC6B, TLN1, INPP5B, ATP2A2, PIK3AP1, SOX17, SPC25, UGCG, BRD3, SESN1, GFI1, FPR1, IL1R1, NCAN, RIN2, RNF114, SLC9C1, RANBP9, CYP1A2, ZC3HC1, PAK2, SYMPK, HLA-E, STAT4, PPP1R18, ANKRD28, OXSR1, REPS1, ARID1B, NOS2, DUSP12, KCNJ2, TAOK3, IFIH1, TPM1, OR2J2, CDK2AP1, CD247, PRKCA, COL8A2, PSMA3, LMAN2, DLK1, ALDH2, KIT, CYP19A1, ITGAD, TNFRSF4, SFN, CD82, DLC1, ADM, CARD9, ZHX3, CUL2, PTHLH, ARVCF, BIK, SLC4A7, ST6GAL1, HLA-F, RPS26, ANGPT1, MYCBP, HABP2, CCR4, CTLA4, CSK, F2RL1, GNA15, SYCE3, PDS5B, BCL2L11, KIF1B, CD34, NUDT7, VGLL2, ZEB2, CHL1, CHSY1, WDR75, CD40, UBQLN4, AKAP13, GNG12, GADD45A, TUBB2A, HSCB, DTNB, EDN3, FSHB, ATP8B2, TNNI2, TP53INP1, GYPB, NFATC2, ZRANB1, ACVRL1, HTR4, GPR65, OR9G1, OR5AP2, DNM1L, SLC19A2, F8, ITPR3, TSLP, SFPQ, PRKAG3, RAB40C, IKZF3, ABT1, ARID5B, SEC16A, CSF3, RAD51B, ACKR2, HMGB1, TNFRSF9, FCGR3B, TCF7, ZNF211, ORMDL3, CRHR1, VIM, CPS1, SH3PXD2B, PLB1, CENPO, ITPKB, LSM4, ERBB3, DNMT3L, OR4A15, IL17RA, TNFSF13, GDF5, TAF7, IL1B, CCR2, RAB10, TNFSF4, EXOC3L2, IHH, LIPC, AP2B1, TUBA4A, TRMT61B, EVI5, NOTCH4, NCAPH2, PRKDC, ARL2BP, IL12RB2, CEBPB, CD226, MYPN, CTNNB1, PDCD10, PHGDH, TNFRSF6B, VPS37D, AHR, IL18R1, AFG2A, NUTF2, CCR7, CEP43, SOX6, ITSN1, KCNS1, HIC1, ATR, IL18RAP, VCAM1, SYK, COX11, HGH1, IRS1, LUC7L, PTPN11, CCR3, GNL1, PAPLN, MGAT5, EIF3E, USF2, AKT1, SMG6, LTBP1, STK38, RASA2, ANKRD27, ANGPTL1, YJEFN3, KCNK5, LNX2, NEB, BCL6, NID2, SMG7, CX3CR1, PCID2, NIN, IFT54, CREM, IL13, NPRL3, SCMH1, SLC16A10, DNAJC13, BUD13, HBE1, SYN3, EFEMP1, RMI2, FANCA, C2, LILRB2, RHOF, CHRNA5, IL3, LTBR, OR14J1, SIK3, PEDS1, RASL10A, MPO, TNIP1, OR5T2, ZNF366, RANBP6, HNF4G, IL6R, RCC2, SPTBN1, NRBF2, TBPL2, PMAIP1, DNAJC1, EPHB4, TUBB1, TNPO1, DEFB1, SULF1, RAD54L, TYMS, PSMC3, CDK6, CCDC88B, BRCA1, HHIP, FOXK2, PER3, CXCR1, KCNH8, ETS1, HLA-G, COMMD1, SSH2, STX1B, STAB1, JAK2, STRN3, PDE5A, ADIPOR1, RAB27B, COMMD6, VMP1, C3, IL7R, ZNF217, KCNQ1, IRF8, RBX1, CCNY, CREB5, LAPTM4B, TNFRSF10C, RIC8A, TBCA, IL1RN, BUB1B, PAX9, ASCL1, TNS1, IRF4, PELO, UBXN2A, GPR37, OR8H3, OPRM1, MYO1C, TSFM, CXCL12, FAR2, SP3, IL20RA, EXOSC9, USF1, COL5A1, PKIA, STIM1, NFKB1, HBEGF, BTBD2, RPLP1, SERPINA5, NRROS, MDM4, TNFAIP2, ILKAP, NR4A1, BSND, ADAM30, PUS1, LSP1, ZFPM1, ABCA7, SH2D3C, CHRNA2, TRAP1, IGF1R, IRS2, PDGFC, OR5AR1, IL4R, TRMT61A, ABCA8, KCNAB2, YWHAE, IL2RB, TNFRSF11B, STAT5A, ATMIN, GRB7, NT5C2, SOCS2, FGFRL1, RCBTB1, MXD1, ELL2, ESYT2, RMND5A, CCND3, CDH11, RPRD2, PIAS4, ATP2B4, KAT5, NFATC2IP, NPC1, SPSB4, NDUFS2, AP1M2, COG1, PTK2, ATAD2B, CXCR4, ZNF785, STAT3, TYK2, MPP3, APOC1, PTPN2, RCCD1, PSMB11, TAL1, DOCK8, NOTCH2, RGS19, GATA6, FKBPL, PLEKHA7, EPS15L1, JAK1, MYLIP, ODF1, FOXO1, ATG12, NFE2, APOA1, PRDM16, GBF1, DOK6, CD36, CAPN3, KCNE1, STAT1, NFKBIA, SYNE1, GRB10, SYCE2, HACE1, SLC22A5, INSIG2, EIF4A3, LIMK2, ADAMTS4, IL23R, ALDH1A2, CTF1, CASP8, DARS1, LNPEP, PPARG, SCO2, IFNLR1, DOCK6, ALOX15, APOE, LILRB5, USP44, SLC1A3, ERI1, GIPR, SMAD4, IRF2, COTL1, POLI, PEX14, CCL20, HLA-DOB, ATP1B3, APOB, RRM1, ITGAL, RAB8A, MBD2, HLA-DQA2, MSI2, ALPL, BRF1, TIMMDC1, WBP4, RXRA, GSTA1, VAMP8, MYO1G, MAPKAPK2, FOXA1, NTN4, PPRC1, RAPGEF6, BTG2, FOXO3, TNPO3, RAPSN, CNOT1, HNRNPA1, CDH3, DOCK3, AZIN1, MED20, ATG7, MAST1, CHSY3, ZNF264, ATP11A, MFN2, CAMK2D, PLEKHG5, PDE4B, LARP4, F2R, CCL2, DUSP22, FOSL2, APTX, ITGAM, AIF1, TNFSF10, PLCH2, CBFB, ZFPM2, S1PR2, DPT, RALB, PTGES3, SLC7A10, EPB41L2, MBD1, CSRP3, TRIM5, TRIB1, PPP1R15A, CDKN2B, SCARB1, PDGFB, TNXB, CDH1, DUSP5, RAF1, SPTLC2, AHI1, COLEC10, RNF182, SMARCAD1, SFRP4, FKBP8, PPP1R8, KLF13, NHERF1, SRSF9, PLCG2, HBS1L, EXO1, IL10, LRRK2, EOMES, MAP3K1, GC, P2RX3, PRL, CLINT1, BIN2, FMNL2, CSF2, FLT3, ATF6B, VAV1, MTNR1B, PPP2R3C, CUL4A, CAPN12, SP1, APOH, E2F2, MSH6, CARD14, PSMD13, TIMP3, ITPR2, FOS, CELF1, APOBR, DDX6, WWOX, TCF4, STRN, CSF2RB, ATG14, NLRP3, BAZ1A, PINX1, KSR1, XPO1, PDIA5, TCF12, PAN3, ASAP3, GLRX5, PSMB7, IZUMO1, ARMS2, CSNK1G1, UBE2L3, PIK3CG, CUX1, CDKN2A, EGF, PDGFRB, TOX2, SOCS3, HSF2BP, ADGRE5, CDT1, SPRED2, IRAK2, DR1, UBLCP1, FNTB, MAST2, PSMB9, DAGLB, RPAP2, CWC25, MARK4, BTD, INHBB, SH2B1, CDC23, CBFA2T3, TGFB2, DUSP16, CD6, CD58, LRRC8A, ABCD3, EIF3M, IL5, RBBP8, CLN3, KIF2A, WIPF2, FCER1G, AFF1, PLG, TNS3, SLC4A4, C4BPA, RIT1, UNC13D, ME3, ATP1B1, DOK3, LEPR, SPSB1, TNFSF13B, OPRL1, STX7, NAA38, UBXN2B, IL6, BMAL1, PDE4D, LRRC41, EIF2AK4, SPC24, SSH1, BZW2, NMB, ICOSLG, IL1R2, ADCY9, GFI1B, IL6ST, CCR1, RRP1B, PSMD3, MCM4, HLA-DRB1, CARD11, MICB, GLG1, CD44, PKN2, ATXN1, KLF2, CDX2, RUNX3, MICALL1, SNX5, TNFSF11, APOA4, GABBR1, ASB2, EXOSC10, PNPT1, ADCY5, UIMC1, ZNF398, MST1, EP400, RNASEH2A, KREMEN1, STX18, SPTA1, OAS3, KIF21B, INPP5E, PCCB, ISCU, NOS1AP, ESRRA, TDRD3, ADH5, RAVER2, SUOX, WNT4, TFR2, IL26, PTPN1, ANAPC10, GTF2B, ABCG8, ABCG5, FCF1, EXOC3, CTIF, CXCR5, PDE3A, ANGPTL8, SMURF1, HLA-DRA, GPAM, H4C8, FERMT2, ANPEP, IL36R, LPCAT3, U2AF2, SIRPG, TCEA3, GKAP1, INHBC, TUBGCP3, GNA12, PDLIM1, UGT3A1, CHRNB4, VWF, LDLR, IL19, CEBPD, PLAU, SLC25A37, F10, DOCK10, TGS1, KDM2A, PTPN6, TLR1, IL15RA, PSMA6, USP30, COL10A1, COPZ1, IRF1, FRAT1, GPR161, ARSA, MPRIP, CD151, APOBEC1, PDLIM5, FEN1, ANGPTL3, LCAT, AP1M1, ZNF664, MTOR, CDC42BPA, CTTNBP2, TRAF1, UBAP1, FKBP5, PLA2G15, STX6, GCKR, ELP6, RPA1, MAX, MGMT, TRAPPC6A, KPNA7, GMPR, SETD2, ABCA1, TNFAIP3, DUSP3, CD48, IQGAP1, HLA-DPB1, MARK3, SLAMF7, RAB11FIP3, DOCK7, ADISSP, FPR3, AXIN1, FARP2, PGS1, CANX, LPA, CHD9, HINT1, S1PR4, CDYL2, MICA, SCGN, HLA-C, BAX, GLMN, PLRG1, H2AZ2, ATOH1, EIF2B5, GMDS, ITGB3, HAX1, TRAF3IP2, RYBP, ITPR1, SEPHS2, DNAJA4, ANXA6, TAC3, CD86, CFI, ELMO1, CXCL8, LPXN, RERE, TDP2, MYL2, MLX, EGFR, PRKD2, KCNH7, SH2D2A, BBS12, COL16A1, ZMIZ1, CATSPERB, CAMK2G, HFE, BLOC1S3, COL4A1, HMGA2, NEURL1, ZBTB16, PPIP5K2, PREX2, FBXO7, MUC1, ZPR1, SAMHD1, RAC2, PIWIL1, GNAT3, ING5, IPCEF1, OR4A5, LPP, YLPM1, NLRP6, NAT2, CYP24A1, TF, IL22RA2, SLC7A5, FFAR2, LRP1, FOXF2, STAG1, KALRN, SERPINA1, FOXK1, NEK6, AURKAIP1, UBR1, SEMA6D, PKD2L1, GPR18, DEFA3, MAP1A, INPP5K, MYD88, HNF4A, LPL, SCN10A, IGF1, EPM2A, PLOD1, TRAF3, KMT5A

Column: pgen.1008903.s026.xlsx-S15_Table-Somatically_Mutated_Candidate_Core_Gene
Caption: **S15 Table**  List of candidate core genes detected from somatically mutated cancer genes.This table shows the candidate core genes that were identified from the 218 somatically mutated genes listed in S14 Table. It contains the Somatically Mutated candidate core gene, the number of PPI edges to the 218 somatically mutated genes, the raw p-value, the adjusted p-value, whether it is PPI only or PPI- Somatically Mutated and the list of Somatically Mutated genes that it overlaps with.(XLSX)  Click here for additional data file
Genes (843): PAX6, CYTH4, RET, H2AZ1, HES1, IL3RA, H2AX, FGF17, DIAPH3, PDGFB, ERCC3, INHBA, XPO1, PDIA3, SMARCA2, CDK4, SH2D2A, KLRD1, RPS27A, HDAC3, KLRC2, CSNK1A1, RRAS2, TCF7L2, EPHB4, PRKCD, PIK3R1, MDM2, MED20, IGF1R, NUMB, SH3GLB2, FCGR1A, DNMT1, CCNC, GTF2A1, ATF7IP, ARID1A, AREG, CCNA2, ABL1, PHKA2, TGIF2, RAD51, MED21, RACK1, MED12, LILRB4, BTK, MED30, NHERF1, HDAC4, POU5F1, PYDC1, IQGAP1, SEMA4D, KAT5, TLE1, PRDM14, CTCF, CCND1, PAK3, FOXK2, EFNA5, MBD5, TFAP2D, BCR, SPRED2, LAMTOR2, F2RL2, RIT2, IRF4, KLRG1, LRRFIP1, CDK2, PBX1, H2BC1, EP300, TBL1X, VAV1, BIRC5, RAP1A, FGF14, SMAD2, ITGB3, H2BC15, NCOA1, CD72, HNF4A, RNF135, CSF2RA, YAP1, JUP, KLB, RBBP5, ARHGAP5, AMER1, MAP3K5, CTBP1, CDK19, TSC2, NR4A1, CDKN2B, FGF12, STK11, KL, CBLC, RXRB, COPRS, NCOR1, KMT2C, CDK8, RAC2, ARHGAP1, LILRB2, CBX7, MUC4, CTNNB1, SKP1, FKBP8, NRTN, PRMT5, RGL1, ESR1, FGA, PIAS4, RBX1, CCNA1, UNC5A, TP53BP1, TCF7, RASA2, CDK12, NKX2-5, FGF8, POLR2L, FOXO4, PLXNB1, MED17, RASA4, IRF3, LNPEP, AXL, PCGF5, FGFR1OP2, LAMTOR1, MEN1, RICTOR, RUNX3, DPF3, MED28, CITED4, TGFBRAP1, TTC5, TBL1XR1, PRKDC, SMAD3, GTSE1, EPHB2, FGF21, ARAF, H2AC7, JAK2, TAP1, LRGUK, AURKB, UBC, SHOC2, FYN, CUL1, DIAPH2, ITGB4, LAMTOR3, RNF8, PRKAA1, POLR2J, ATF2, STAG3, RARA, CCNL1, MED4, FGF20, ESR2, PCGF1, CCNE1, BCL2L2, GTF2F1, HRAS, FGR, FOXP3, SPI1, HDAC5, NRG1, CAV1, NUAK1, RALGDS, APC, BMP6, SMURF1, CCND2, CCNK, PAK2, MUC1, HNF1A, SOX13, EFNA4, ERBB2, HDAC1, YWHAH, LILRA4, PHLPP2, SUMO1, MAP3K1, MED11, GDF11, SCML2, KAT2B, PCGF3, H2AC18, GAB1, YWHAB, GATA3, CCNQ, PHF20, HCK, H2BC9, MED27, SLF1, PRKCZ, CLIP1, YES1, ERCC2, ERC1, NR3C1, HDAC9, RHOA, SH3KBP1, DPY30, EPS15L1, YY1, ATG14, CITED1, E2F5, H2AC20, NGF, B2M, ACTL6A, STAT3, TGFB1, FGG, ACVR1C, MRAS, SOX9, CDK9, MTOR, RBBP4, CDK7, ZWINT, LILRA1, LEFTY1, CAV2, DMC1, SYCE1, HIF1A, SMAD4, FGF16, CD160, PPP2R5D, UBB, ERN1, NCOA2, PLK2, SIRT1, PSPN, ACTB, GFRA1, PARP1, CD3G, TLE5, JMY, VWF, BECN1, PYCARD, IRF6, DPF1, ARNT, ACD, RNF168, HSPB1, MBD6, RPS6KB1, NF1, PROC, RXRG, SMARCE1, POLR2I, GTF3A, FCGR2B, IL2, CDKN2A, IKBKB, NLK, CD8B, EFNA1, ERLIN2, DAPP1, AXIN1, NR1I2, PEBP1, SENP3, MAML1, TAB2, CTNNBIP1, BMI1, CDK13, FOXO3, BMP4, MED10, TFAP2E, ARHGEF11, SETD2, ACVR1B, MED18, CDC42, NOTCH1, RASAL3, IRF1, YWHAE, CNKSR2, UBE2I, PHLPP1, PTK6, POLR2F, E2F1, E2F4, AGAP2, AKT1, BRCA1, PIK3CA, HDAC7, TAP2, RBPJ, FGF9, GTF2H2, MED29, LEFTY2, OTUB1, YWHAZ, KAT8, PLK1, NCOR2, S100A8, KAT6A, LTA, MAPK4, ETS1, FKBP6, FN1, ACACA, HDAC2, STAT5B, SYCE2, APBB1IP, RB1CC1, RUNX1T1, SPRED1, TNFSF14, ARID2, KMT2D, MED8, SMARCB1, DCN, MAMLD1, EGF, TERT, MYO18A, GATA4, DHX36, SS18, H2BC5, H2BC26, BCL2, RELA, LCP2, RBBP8, SHC4, IRS1, CRK, EPOP, RASA3, MED9, GPS2, PIK3R2, LILRA6, PHC2, PIK3R5, MED16, RAD21L1, RHOG, RHOB, CUX1, BRAP, RBL1, KSR1, FGF19, H2BC17, CSF2, CHUK, HBP1, TERF1, NEDD8, PMF1, PGR, BUB1, ACTL6B, GRB2, SETD1A, H2BC21, RAP1B, IL2RG, SMARCC2, SEC13, HIPK2, RAC1, SKP2, MED24, CSK, NCOA3, PIK3C2G, FGFR1, TFAP2A, ACACB, MMS19, SMAD7, KDM5C, CCND3, PRKCA, ULK1, CUL4A, RARB, TNIK, PLK3, TIAM1, NRG2, POLR2B, ARHGDIA, MNAT1, POLR2K, INSR, FKBPL, GTF2E1, H2AJ, BCL9, GRAP2, RXRA, KDM6A, PIK3R4, CDH1, ARHGEF1, SYCP3, POLR2C, SYCP1, PRKACB, MED19, PTK2, FGF23, PBRM1, SMARCD2, PIK3CD, PML, CBFB, SRC, SUPT16H, FER, PRMT1, ITGA2B, CDH2, PPARG, TAPBP, POLR2H, FGF18, CCNL2, MED15, IL2RB, ERBB3, H2BC11, BUB1B, PHC1, PCGF2, E2F6, EED, DVL3, PIK3R3, MAPK14, TFDP1, EZH2, ATR, BMP7, SNIP1, BTLA, MED25, PARD3, RARG, TFF1, CNKSR1, POLR2D, HIF3A, SH3GLB1, SMARCC1, MAP2K1, DOCK7, LILRB1, PPARGC1A, WDR77, SMARCD3, H2BC14, PTPN6, SIN3B, RASAL2, CDKN1C, PIK3CG, CDK6, SYCP2, TCF7L1, CD80, PLCG2, KIR3DL1, GFRA4, CDK1, TLN1, FGF10, MALT1, ZBTB17, MAPK8, RBBP7, H2BC3, SRY, FGFR2, ZSCAN10, SUZ12, PRKACA, CEBPB, ZMYM2, WWOX, EPHB6, MED6, USP7, LILRB5, PRKCE, AR, ERBB4, FGF22, NCK1, FGB, MED13L, SOS2, CRTC2, PAXIP1, CSF2RB, DAB2IP, ZNF14, RRAS, CD86, BTC, SOX4, CBX8, PDGFRB, MYOD1, HLA-F, CD8A, CACYBP, USP15, FGF5, MAPK1, CRKL, MYC, STAT1, YWHAG, CBL, MAU2, CBLB, CCNT1, CABIN1, UBAP2L, ATG13, FRS2, FOXK1, FGF4, SYK, THRB, SOX2, PYGO2, BAG4, MAPK3, IL5RA, SKIL, PIK3CB, TP53, MAP2K2, PPM1A, TGFBR2, RHOC, PAX5, JAK3, IKZF1, ACTA1, RND1, GSK3B, TAF1, MED22, POLR2E, TFF2, GTF2B, CBX2, BCL9L, CCNT2, RAF1, BRAF, SUMO2, ARID1B, MAF, RUVBL2, TBP, LYN, MED31, CTNND1, MYB, NRG4, IRF5, SOS1, GFRA3, PDGFRA, GAB2, VEGFA, CDKN1A, CREB1, FGF13, CDC14A, GTF2H1, CBX4, MED7, PSEN1, H3C15, IKZF3, SYCE3, JAK1, KLF4, PPP2R5A, H2AZ2, MED13, NDRG1, EFNA2, MDC1, CIT, IL5, LAT2, INHBB, CCNE2, FLNA, PDPK1, CHD9, THRA, WDR5, PELP1, ACVR1, HPGDS, DECR1, PPP2R5B, AKT2, ACVR2A, PPP2R1B, DVL1, PLCG1, EHMT2, PHC3, KSR2, FKBP1A, SFN, FGF11, KRAS, NMI, CYTH1, EREG, PTGES2, EPN3, ZFYVE16, NIPBL, LIMA1, MAP4K4, SYNGAP1, MAML2, ACVRL1, SKI, PAGR1, ASH2L, VAV2, PAK1, JUN, NQO1, CENPA, FGF7, ARHGEF12, KDM1A, HLA-G, LILRB3, PHKG2, HBEGF, ERRFI1, HELZ2, CDK5, HMGB1, HGF, IL1R1, IL3, ITGA6, NANOG, NRG3, SMAD6, VDR, IL2RA, MYSM1, NCOA6, SNW1, EPHA2, GRAP, SOX17, INPP5D, CDK3, TFDP2, LEF1, SP1, BRD7, HCFC1, STAT5A, YWHAQ, FOXH1, SRPK1, TRIM33, FGF2, HTT, TFF3, LILRA5, RAD50, ADCY7, TEK, SPRY2, PYGO1, ARFIP2, TRIM24, KDM1B, ANGPT1, RAC3, FGFR3, CREBBP, SIN3A, PTMA, POTEF, PTPN11, H2BC12, TOPBP1, ACP1, FOS, KIR3DL2, CCNY, NHERF2, MED23, PTK2B, CDC37, PRKAR1B, TEC, PPP2R5C, GFRA2, DCC, NRAS, PTEN, CTNNA1, RB1, BCCIP, HOXA9, HSP90AA1, TERF2, STK11IP, PPARA, MAX, IRF2, FGF1, SMURF2, MET, MEMO1, SMAD5, PCGF6, PLCE1, MED14, CARM1, TGS1, CD3E, LILRA2, TINF2, CALR, APC2, AKAP4, MARK3, FGF6, PARD6A, PHF10, CCNH, CDKN1B, MAML3, LCK, IL1B, BCL6, RNF2, ARTN, CDK14, GDNF, PPP2R5E, SMARCD1, RASAL1, CHEK1, H2AC6, FOXO1, AKT3, ARHGEF4, FGF3, IRF7, POLR2G, OTUB2, GTF2H3, SDC2, SHC1, EPAS1, EGFR, SMARCA4, POLR2A, VCL, H3-4, RRM2B, ARHGAP35, E4F1, H2AC14, TEX12, IRS2, SNAI1
